Paper: PMC5287235
Gene lists read by software from the paper's tables and supplementary files (Rummagene). Names were converted to human gene symbols, whatever the organism studied; row order is not kept.

Column: supp_gr.211748.116_Supplemental_Table_S4.xlsx-Sheet1-Unnamed_0
Caption: Supplemental Material
Genes (209): ABCB10 ABL1 ADCYAP1R1 AGAP3 ALDH3B1 ALG9 AOAH AOC1 ARHGAP39 ARHGDIG ARMC9 ATG9B B3GNT6 C17orf100 CAP1 CASTOR2 CCDC102A CCN2 CCN4 CCNQ CD207 CEP126 CEP290 CERS1 CHD3 CLIC6 CLTCL1 COL26A1 COL7A1 COPZ2 CREB3L1 CWC15 DDAH1 DIP2A DRC8 ECSCR EGFL7 EMC8 EMG1 ENO2 EPS8L2 EVPLL FAAP20 FAM120C FCGBP FMNL1 FOXD1 FOXO6 FRRS1L GAS2L1 GDF1 GLI2 GLYR1 GOLGA6L2 GOLGA8T GPSM1 GRIA3 GRIN2C HACD1 HEMK2 HIPK3 HOMER3 HS3ST6 HSH2D HUNK HUWE1 ILK INPP5K INSR IQSEC1 ISCU JMJD4 KLF14 KMT2B KRABD3 LAMA4 LIMD1 LTBP4 LUC7L3 MAL2 MAPK8IP2 MB MCTP1 MFN1 MMP24 MMP28 MPP2 MPV17 MTCL2 MUC1 MUC12 MUC2 MUC3A MUC5AC MXRA8 MYH7B MYL7 NAT1 NATD1 NBPF26 NCAM1 NDUFB11 NHS NLRC3 NOL10 NPIPB3 NPRL3 NPW NUDT18 NVL OPLAH ORAI1 P3H3 PACS1 PALD1 PCNT PCNX3 PCSK6 PDE10A PHLDA1 PHLDB1 PID1 PIK3IP1 PIK3R6 PLCD3 PLEKHA2 PLEKHG5 PNLIPRP2 POLD2 POLDIP2 POLR2A POLR2E POU3F4 POU4F1 PPFIA4 PPP1R3G PPP1R9B PRAMEF1 PRDM15 PRKDC PROM2 PROSER3 PTAR1 PWP2 RAB11FIP3 RAPGEF4 RECQL4 RHBDF1 RNF19B RRBP1 RYK SAMD1 SAMD11 SARM1 SBK3 SCAMP1 SCARF2 SDHAF1 SEC24B SENP3 SEPTIN7 SEPTIN9 SHANK3 SLAIN1 SLC22A16 SLC28A1 SLC37A4 SLC46A1 SLC5A3 SLC67A1 SLC6A8 SMAD5 SNAP47 SNX19 SON SOWAHC SPATA7 SRRM3 SRSF8 SSBP4 SSC4D SSTR3 STRAP SYNM TACR2 TAF4 TCF15 TENM4 TEX13A TMEM235 TREH TTC3 UBE2O UNC93B1 USP22 VMA12 VNN2 VPS26C VPS51 VSIG10L VTN WASHC5 WDR26 WWC3 YTHDF3 ZNF274 ZNF417 ZNF598 ZSWIM6

Column: supp_gr.211748.116_Supplemental_Table_S4.xlsx-Sheet1-Unnamed_2
Caption: Supplemental Material
Genes (195): ABCB10 ABL1 ADCYAP1R1 AGAP3 ALDH3B1 AOAH AOC1 ARHGAP39 ARHGDIG ARMC9 ATG9B B3GNT6 CAP1 CCDC102A CCN2 CCN4 CD207 CEP126 CERS1 CHD3 CLIC6 CLTCL1 COL26A1 COL7A1 COPZ2 CREB3L1 CWC15 DDAH1 DIP2A DRC8 ECSCR EGFL7 EMC8 EMG1 ENO2 EPS8L2 EVPLL FAAP20 FAM120C FCGBP FMNL1 FOXD1 FOXO6 FRRS1L GAS2L1 GDF1 GLI2 GLYR1 GOLGA6L2 GOLGA8T GPSM1 GRIA3 GRIN2C HACD1 HEMK2 HIPK3 HOMER3 HS3ST6 HSH2D HUNK HUWE1 ILK INPP5K INSR IQSEC1 ISCU JMJD4 KMT2B KRABD3 LAMA4 LIMD1 LOC400499 LTBP4 LUC7L3 MAL2 MAPK8IP2 MB MCTP1 MFN1 MMP24 MPP2 MPV17 MTCL2 MUC1 MUC12 MUC2 MUC3A MUC5AC MXRA8 MYH7B MYL7 NAT1 NBPF26 NCAM1 NDUFB11 NHS NLRC3 NOL10 NPRL3 NPW NVL OPLAH P3H3 PACS1 PALD1 PCNT PCNX3 PCSK6 PDE10A PHLDA1 PHLDB1 PID1 PIK3IP1 PLCD3 PLEKHA2 PLEKHG5 POLD2 POLDIP2 POLR2A POLR2E POU3F4 POU4F1 PPFIA4 PPP1R3G PPP1R9B PRAMEF1 PRDM15 PRKDC PROM2 PROSER3 PRR36 PTAR1 PWP2 RAB11FIP3 RAPGEF4 RECQL4 RHBDF1 RNF19B RRBP1 RYK SAMD1 SAMD11 SARM1 SBK3 SCAMP1 SCARF2 SDHAF1 SEC24B SENP3 SEPTIN7 SEPTIN9 SHANK3 SLAIN1 SLC22A16 SLC28A1 SLC37A4 SLC46A1 SLC5A3 SLC67A1 SLC6A8 SMAD5 SNAP47 SNX19 SON SOWAHC SPATA7 SRRM3 SSBP4 SSC4D STRAP SYNM TACR2 TAF4 TCF15 TENM4 TMEM235 TREH TTC3 UBE2O UNC93B1 USP22 VMA12 VNN2 VPS26C VPS51 VSIG10L VTN WASHC5 WDR26 WWC3 YTHDF3 ZNF274 ZNF417 ZNF598 ZSWIM6
